Paper: PMC11783443
Source: Rummagene, which extracts columns of genes from supplementary tables. Genes are given as human symbols even where the study used another organism, and not in the table's order.

Column: mmc1.docx-1-Gene
Genes (5): FGFR2, IGF1R, EGF, IGF1, FGF14
